Paper: PMC11490884
Source: Rummagene, which extracts columns of genes from supplementary tables. Genes are given as human symbols even where the study used another organism, and not in the table's order.

Column: mmc1.docx-0-Φ-_K_R_-K-P-_P_G_S_-R-_K_R_-_D_E
Genes (13): BRPF3 CCNY ALS2 EHD3 ANK2 ZC4H2 KHNYN DAPK3 TJAP1 LIMK1 SETX EHD4 FZR1
